Paper: PMC6811728
Gene lists read by software from the paper's tables and supplementary files (Rummagene). Names were converted to human gene symbols, whatever the organism studied; row order is not kept.

Column: MSB-15-e9005-s002.xlsx-FIG4cluster1_csv-Unnamed_0
Caption: CD20 (Ms4a1) ranked 2nd and 3rd in the COMET output, respectively (Fig 4A–C and **Table EV1**)  Table EV1  Click here for additional data file
Genes (533): PTPRJ, MSN, FCGR2B, BMP7, SLAMF1, CD2, SCO1, CD3E, TGFBR2, NOTCH2, CD22, ITGAX, CRLF1, RAPSN, PDGFB, GABARAPL1, FCER1A, SERPINC1, EPS8, ADAM17, SCARB2, SLC11A2, ADGRE1, CXADR, THBD, PEMT, TNF, KDR, ADAM8, GRK5, TSLP, USP14, PDE4D, ENPP1, CD38, LAMP2, FERMT3, PECAM1, CR1L, ITGA6, CCR2, TNFRSF8, IL18, GYPC, PEBP1, PDIA4, ICAM2, THY1, ITGB7, CD302, CAST, PDE4B, FGFBP1, NCOR2, TRIP10, MUC1, IL16, CD5, CD4, VWF, NOTCH1, CD200, IFITM3, CXCR2, GPR65, F2R, CEP290, CD86, STK10, DDR1, PRR3, CD200R1, POLR1G, LY6D, TFRC, IL13, WNT6, IL21, ITGB2, CSF1, CMTM3, ITGAM, SERPINE2, HSPA5, IL17RA, CCR5, MCAM, SP1, TNFSF12, SMPD1, IL2RA, LRP1, IL4R, LY6S, NFAM1, CLEC2D, TNIP1, IFITM1, CLEC7A, SELPLG, CSF1R, CCL22, TREM2, SCARB1, BST2, FCGR1A, SEZ6, OLFM1, TGFB1, HEG1, TLR1, TGFBR3, SELP, PTPN11, NCKAP1L, SDC4, ECE1, ITGA4, CD8B, ADAM10, MYO9B, CSF3R, PDGFC, CD40, GDI2, IL2RB, IFNGR1, AXL, ICOS, THSD1, EPHA4, IL5RA, CTSD, C1QBP, CCRL2, CD82, ANPEP, FN1, CD274, SERPINF2, RYK, BMPR2, LPAR3, RPL13A, LDLR, HSPA8, TMEM123, PGP, TIGIT, LTA, ENTPD6, IL17RB, B4GALT1, CD8A, CD80, SELL, IFNG, BTLA, CD96, CD6, CD40LG, SLC37A4, KLRD1, DPP4, PGRMC1, PDGFA, P4HB, TMX3, TNFRSF4, CLEC5A, LRP6, PTPRO, IL1R1, ITGAE, CYSLTR2, SPN, PTPRK, CDH1, PDCD1, ACVRL1, TNFSF8, B2M, AMN, CTSL, EZR, ICAM4, NR4A2, OCLN, CD247, NUP85, ATP5IF1, HSPA9, CD69, RALA, PDGFRB, IL10RA, ERP44, NT5E, TNFRSF12A, RPS6KB1, SBDS, ROBO2, ACVR1B, PGLYRP1, CXCR3, XCL1, GPR174, ENG, PTPRC, CDON, TNFRSF13C, ITGA9, CD46, NAMPT, EPHB6, KISS1R, HAVCR2, FAS, IFNAR1, IL15, PEAR1, HYAL2, CXCR6, SLC3A2, GCNT1, C1QTNF4, CCR6, XPOT, SEMA4D, CD83, IL1RN, C5AR1, SLC46A2, CD28, LAG3, CD74, HMGB1, CMTM6, CLPTM1, LBP, GPR84, RTN4RL1, AGRN, LAP3, OSM, ENTPD1, CCL5, CMTM7, PLA2G1B, CD37, TRPM4, FURIN, CXCL16, ARHGEF5, CAPN5, CD5L, ITGAL, CD151, MS4A1, AGTRAP, TRPV2, CTLA4, S100A8, CD160, SLAMF7, ANXA5, HSPD1, CD55, ARSA, SLC6A1, CXCL10, TNFSF10, IL17F, KLRC3, CTSB, ITGAV, ROCK1, MMP8, ART1, CAP1, LY75, PDLIM2, LTB, TLR4, CHRNB2, PRKCA, P2RY12, IL13RA1, CLIC4, GAS6, TNFRSF9, LY9, IL18RAP, LGALS1, CKLF, CCL17, APP, CLCF1, S1PR1, IL1R2, TRPV4, IL1B, LY6G5B, CNRIP1, MRC1, IL2RG, ISG20, ADA, PAQR4, TIRAP, REEP2, CD47, RAMP1, ANXA9, CD164, CD14, HSPA2, LPAR2, CX3CR1, ADRB1, VCAM1, MFGE8, IGF2R, EBAG9, STX4, ENOX2, IL12RB1, CXCR4, CD163, MS4A2, TNFRSF10B, FASLG, PDIA3, NCAM1, GYPA, IL2, IL33R, LYST, IL15RA, TLN1, IL18BP, CD9, MSR1, CD99L2, MPP3, ICOSLG, CCR7, SDC1, TREML2, HSP90AB1, CD84, PTPRCAP, M6PR, STX2, EBI3, REEP4, TLR2, GDF11, CORO1A, ITGA5, CXCR5, KIT, TNFRSF13B, PSEN1, LAMP1, KLRK1, SPP1, IRAK1BP1, TNFRSF18, CCR4, SCUBE1, TNFSF14, CD44, SLC1A3, CD24, TNFRSF11A, BSG, PRNP, NCR1, NOTCH4, CD53, FLT3, ABCG2, FPR2, CD36, HSP90AA1, MIF, KLRC1, IL18R1, CCL3, TNFSF9, CCR1, GAB2, TNFRSF1A, GDF15, IL21R, TNFSF11, CD33, EPCAM, PLXNC1, CD7, SYK, GDF3, HPN, CD79B, CDH5, IL7R, ABCA1, FCER1G, LSM1, ULBP1, NR3C1, TNFSF13B, CD3G, PSTPIP1, CD52, DCBLD2, CALR, ERP29, FLOT2, HCST, PLAUR, SLC44A1, IFNK, CIITA, HSPB1, ACVR2A, IL6ST, ITGA3, CD3D, TLR3, INTU, RPS19, GSS, SYNJ2BP, ITGB3, IDE, PODXL2, SEMA7A, AOC3, ATP5F1B, PROCR, CD226, SORT1, IL4, PAM, LY6E, NRXN1, GABBR1, GDF9, ICAM1, ENTPD5, IRAK2, CD19, PVR, KLRC2, GFRA2, CD72, GPR162, IL27RA, GRN, CD68, HBEGF, APOE, RAC1, CDH13, AIMP1, ADAM9, GRIN1, BOC, KLHL20, FUT4, CR2, CD48, SULF2, CD2BP2, ACE, CFI, F5, CMTM8, SCNN1A, ABCG1, IL12A, S100A9, IL36G, CCND2, IGSF8, IL12RB2, CD93, FLT3LG, SERPINB10, VPREB1, SIVA1, TIMP2, CD244, IL6R, ACHE, HNRNPU, LEFTY1, CD2AP, PSEN2, TSPAN32, CD81, C8G, PTGER2, CD27, CNP, STAB2, ITGB1, ALCAM, BMP1, AAMP, RC3H2, HMMR, CD320, NRP1, LPL, ATP6AP2, LRPAP1, AQP11, PROM1, P2RX7, GPR160, L1CAM, CXCL9, CCL24, PIGQ, POMC, TRAF3, GOLPH3, FZD9, CCL4, CCL25

Column: MSB-15-e9005-s003.xlsx-FIG5cluster0_csv-Unnamed_0; MSB-15-e9005-s003.xlsx-FIG5cluster3_csv-Unnamed_0; MSB-15-e9005-s003.xlsx-FIG5cluster2_csv-Unnamed_0; MSB-15-e9005-s003.xlsx-FIG5cluster4_csv-Unnamed_0
Caption: COMET output (CD55 (rank 1), CD62L (Sell, rank 2), and CXCR4 (rank 3), see **Table EV2**  Table EV2  Click here for additional data file
Genes (867): TNN, GDF6, OLFM1, FGB, STK10, ICOS, SCG2, CXCR6, EDN1, MRC2, BTLA, FCER1A, S100A8, IFNG, RAPSN, IFNB1, CCL4, CXCR5, CSF1, SCGB3A1, SYNJ2BP, PDGFC, IL17RB, IFITM1, CCR8, GDF5, ADAMTS20, NOTCH2, PDLIM2, LY6E, ICAM2, CD34, PROCR, ITGA6, APOE, ITGAE, RPS6KB1, ICAM1, GPR174, ENTPD5, CCL3, GPIHBP1, UNC5D, CHRNA4, CD276, GABARAPL1, ARSA, PDE4D, TNFRSF13C, KCNH5, TLN1, BACE1, IGF2R, GPR84, CCR6, USP14, TNFRSF9, IL17A, LY6G6F, PODXL2, TNFRSF4, B4GALT1, CD9, ATP6AP2, IL12RB1, CAV3, CMTM6, TFRC, PDIA4, MSTN, TGFBR2, MSR1, FAS, AAMP, KLRC3, FGF10, GDF11, GRIA1, FZD4, MYOC, ART1, HMGB1, TRPM8, CD200, CD53, MPP3, HSPA8, FGF2, IL36A, GDF7, SLC37A4, GPM6A, BMP5, ITGB3, VCAM1, CXCL2, GPR162, KLRD1, CLPTM1, C8A, CSF3R, ENTPD1, TRIP10, BMP7, FCGR1A, CD99L2, NRXN1, WNT1, CNTNAP2, SCUBE3, CYSLTR2, STX4, BCAM, SCN5A, IL38, CAPN5, CCL8, PF4, CDH13, CD320, PGLYRP1, IFITM3, TNFSF10, PTPRR, TGFB1, PSTPIP1, CCR4, MS4A2, GDF9, IL36RN, CORO1A, EPS8, CAP1, IL1A, SPOCK3, IFNA6, EFNA5, CD72, CCL24, PLAT, RGMA, EZR, CD2AP, PEBP1, LTA, CXCR4, CMTM3, C8G, SERPINF2, PTPN11, SLC3A2, KDR, CD248, CX3CR1, TNFSF8, ADAM10, EGFR, BMP15, KLRK1, SDC4, PSEN2, SERPINE2, IL24, BOC, SLC6A1, CFTR, BMP10, CD46, CD38, BMP4, CNTF, ADGRG1, CD44, VLDLR, HRH1, GRAMD2A, LAMP2, JAML, GDF10, ITGAV, KLRC2, FUT4, FZD9, RSPO2, LEFTY2, FGFR2, FBLN5, SLAMF7, CD24, IL27RA, GPC4, IL7, GDF3, ACVRL1, CRLF1, FBLN1, IL25, ABCG2, LPAR2, ADGRA2, RAMP1, SFRP4, TRPV2, TGFBR3, CCL1, GABRR1, LSM1, CD40, EDNRB, STX2, IL34, WNT5B, VPREB1, GHRHR, REEP4, TGFA, CCL28, KCNE2, FGF8, TNFRSF10B, ACVR1B, SERPINI2, ITGA5, OCLN, TFF1, PTPRT, HSPA2, FCER1G, IL9, FERMT2, GPR65, CXCL16, IL10, TNR, CTF1, ADAM8, CD3E, RTN4RL2, PDE4B, IDO1, RYK, ITGA9, THBS1, IL23A, IL36B, SELL, IRAK2, SCARB1, CD200R1, HHIP, CMTM4, P4HB, ANXA5, EPHA5, S100A9, IDE, BST2, F11, HSPA9, NID2, PDCD1, HAVCR2, REEP2, ABCA1, SBDS, P2RY12, NUP85, TNFRSF13B, CD80, FOLR2, ADAM17, IL18BP, NLGN1, LY75, CCND2, SLAMF1, IL18R1, TNFRSF12A, PLXNC1, IFNA1, CHST4, OSM, FZD1, COL6A2, APOA4, SLC44A1, LY6G5B, CD81, PTGFRN, LILRB4, IL17F, NECTIN2, TLR1, CCL26, CD7, WNT9A, PRNP, ADGRG3, MSN, CRHR2, CXCL9, IL10RA, IL12B, NCR1, PAQR3, GDF2, BACE2, PAM, CLCF1, EPHA4, IL15, GOLPH3, IL15RA, IL19, CLEC2D, SEMA7A, WNT6, GDI2, CHRNA1, CER1, CD70, GFRA2, ISG20, ICAM4, CHRNB2, CD37, NFAM1, TSPAN32, SHH, IFNGR1, CR1L, NDP, F7, IL13RA1, SFRP1, SEMA4D, IL36G, ADAM9, TMEM123, CALCA, TRPV1, CD163, SLC46A2, TNF, XCL1, CD33, GLRB, SORT1, SCNN1B, ALCAM, RAMP2, CD5, BMP3, PECAM1, ARHGEF5, IRAK1BP1, CD69, SELP, CMTM8, CDON, AMOT, IL21R, RPS19, CTSL, INTU, ITGB1, ECE1, TNFSF12, IL16, ANPEP, SLC6A2, CXCR2, CXCL14, DSCAML1, CD27, LY6D, IL12RB2, GDF15, PPFIA2, CCR5, TGFB2, IFNA7, GPR160, CCL25, CKLF, CTLA4, ITGB7, APOC2, TNIP1, SULF1, CFI, LTB, TMEM102, HPX, PSEN1, LGALS1, CCR2, PEMT, CALR, NRP1, KCNMA1, XPOT, ERP44, PLAUR, LPAR3, LY6S, ROBO2, IL6R, IL18RAP, NTRK2, C3AR1, JAM3, PDGFRA, FLT3LG, TMC1, ADGRE1, ADGRA3, FPR2, ITGA2, SYK, SP1, GABBR1, ADAM2, FAM3B, EPHB4, P2RX2, AOC3, GREM2, CXCR3, S1PR1, CXCL11, PPBP, CX3CL1, SLURP1, PTPRCAP, HSPA5, CNTN2, ACVR2B, CRYAB, SCNN1A, GSS, SLC34A1, NR3C1, IL5, TNFRSF11A, ULBP1, ARNT2, PAQR4, CTSD, FGFR3, KISS1R, BCHE, OLR1, CNRIP1, HSPB1, ADGRF5, ITGA3, GDF1, IL17RA, CCR7, MFGE8, PTPRK, HSP90AA1, ITGB2, SLC11A2, LY9, FLT3, SERPINA5, GYPC, PDGFRB, TNFSF15, CORIN, PRR3, SLC1A3, FERMT3, CCL7, IL27, ADGRV1, C1QTNF4, EPHB6, TIGIT, CLIC4, TNFRSF14, SULF2, LBP, CCRL2, CD36, ITGAM, SELPLG, CRIPTO, KIT, IFNA13, TRPC1, BGN, NECTIN3, AIMP1, ROBO4, PGP, TACR1, CD226, TIRAP, CD5L, GRK5, THPO, LRPAP1, GYPA, IL4, IFNA2, NLGN2, CCL17, MIF, IL33, CCL5, ENPP1, CD2BP2, CEP290, RC3H2, MCAM, ITGB4, IL1B, ABCG1, IL2RA, CEL, CAST, IFNA5, CDH5, FZD5, TNFSF11, ADAMTS7, BMP8B, IL7R, CR2, FGG, TNFRSF8, GPLD1, HEG1, ADRB1, AXL, IFNA14, IFNAR1, AGRN, CASR, ISLR2, RAC1, CD14, GPRC6A, GRIN2A, IFNA4, OLFM4, CD151, SCO1, LAG3, PVR, CD19, MME, TNFRSF1A, PRKCA, ENOX2, MMP8, PDGFA, LEP, NODAL, ACE, TLR4, IL33R, L1CAM, KCND2, REG4, AQP11, APOH, C8B, DLK1, EGF, CMTM7, BMPR2, AQP4, C5AR1, TREM2, CD3G, PIGQ, STRC, AMBP, ASTN1, TFF2, THBD, KLHL20, APOD, LPAR1, EBI3, DDR1, BMPR1A, IL31, CXCL1, CD6, GAS6, ENPEP, SDC1, TLR2, WNT3A, CXCL13, VEGFA, TNFSF14, VTCN1, CD2, HSP90AB1, PTPRU, CTRB1, SMPD1, CD96, WNT5A, CD55, TRPM4, HYAL4, HSPD1, ICOSLG, TNFSF18, GREM1, ACE2, THY1, IGLL1, CD52, GRIN1, P2RX7, POMC, CSF3, LAYN, BMP6, PDPN, M6PR, DCBLD2, KCNE1, SERPINC1, CXCL3, ADCYAP1R1, ROBO1, LAMP1, IL3, HCST, SLIT2, IL6, CD8B, SPAM1, ENG, F3, KLRC1, IL2RB, PTPRC, HMMR, TMX3, TREML2, LYST, SERPINE3, FASLG, ATP5IF1, POLR1G, TNFSF13, IL21, SCNN1G, CNP, CIITA, CD3D, UMODL1, CD8A, PKD2L1, ROCK1, TJP1, ADIPOQ, ANGPTL3, ACVR2A, RTN4R, IAPP, TRAF3, ITGA1, CD84, ADA, PLG, IFNE, MUC1, WNT4, FGF22, TSLP, CCL2, TGFB3, IL4R, GAB2, RPL13A, ERP29, LDLR, TEK, ACKR1, CD47, CCL11, CXCL12, FZD10, RALA, IL11, MSLN, CLEC7A, TRPC4, KCNJ3, INHBA, PTGER2, CD22, FLOT2, NR4A2, IL1RN, CD160, CST8, LPL, CXCL10, CD302, CD244, PTPRJ, PGRMC1, TIMP2, NOTCH4, ITGA7, ACHE, PTGDS, CTSB, CSF2, CCL19, NAMPT, NCKAP1L, WNT2, ITGA4, TLR3, HYAL2, LRP1, ATP5F1B, HNRNPU, PLAU, GP1BA, PCSK6, CD247, CD79B, NOTCH1, CD86, CHRNA7, EPCAM, SLC2A4, IL13, HJV, HBEGF, EBAG9, PTPRG, LRP6, WFDC1, C1QBP, TNFSF13B, PEAR1, CXADR, ADCYAP1, GRN, CCL20, B2M, CMTM5, BSG, IL1R2, CD48, TREML1, PLA2G5, SCARA5, FN1, IFNK, FGA, F5, RTN4RL1, CXCL5, IL12A, NCOR2, IL22, CCR1, EDN2, ITGAL, AIPL1, PTPN3, IL20, IL5RA, PCSK9, BMP2, CD83, CD68, CD4, APP, IL17B, FOLR1, EDN3, GHSR, BMP1, NT5E, ENTPD6, FCGR2B, LIF, PDGFB, CD274, MRC1, AMN, IGSF8, FURIN, FLT1, MYO9B, STAB2, IL2RG, C1QTNF7, SEZ6, LAP3, CD82, PDIA3, VWF, CCL22, TNFSF9, PLA2G2A, SELE, CAV2, CLEC5A, SPN, SIVA1, MS4A1, WNT7A, PTPRO, KLKB1, HPN, CSF1R, TRPV4, LEFTY1, IL17D, CD40LG, PLA2G1B, THSD1, BMP8A, SCUBE1, ITGA2B, NCAM1, SPP1, WNT7B, GHR, PROM1, AREG, ITGAX, TNFSF4, IL6ST, CD93, GCNT1, AMELX, DPP4, AGTRAP, IL17C, OGN, FGFBP1, COL25A1, CDH1, GLRA1, SCARB2, PLA2R1, NTRK1, CD74, TNFRSF18, CD164, IL1R1, CD28, ANXA9, UCMA, FSHR, IL18, IL2, F2R
